Paper: PMC10984061
Source: Rummagene, which extracts columns of genes from supplementary tables. Genes are given as human symbols even where the study used another organism, and not in the table's order.

Column: media-2.xlsx-Supplementary_Table_16-CLOSEST_GENES
Genes (120): MYO18B, KCNA7, DPT, FHOD3, KCND3, RNF207, KCNQ4, ANGPT1, KCNRG, FNDC3B, BOLL, VTI1A, ERBB4, HEY2, CAMK2D, KCNQ1, DEFB136, ZFPM2, OBSL1, CDK6, CILP, UBE4B, PLEC, PXN, PLPP7, KCNB1, SYNPO2L, PRDM6, SOST, LRCH1, MYH6, CASQ2, ARID2, CAND2, SPATS2L, NRAP, NRP1, LITAF, SEC11A, FAM13B, LSM3, PRDM16, FAF1, PRKCZ, CDIN1, PDZRN3, CAV1, SNCA, PREP, SCN10A, CDH13, HAND1, XPO7, NOS1AP, TRIM63, MPPED2, USP34, TCF21, FHL2, IGF1R, KCNJ2, CWC27, CDKN1A, SOX5, MYBPC3, DKK1, WT1, ZCCHC24, SETBP1, ANKRD1, SIPA1L1, RBM20, KLF12, GINS3, SVIL, NSRP1, PRKCA, GPC6, SGIP1, CTNNA3, MAPRE2, KCNH2, YIPF5, CCDC141, THRB, FLNC, JUP, NCOA2, ESRRG, SLC35F1, VSTM4, PPTC7, RBPMS, BACH1, DPP6, NFIA, TKT, PITX2, ZNF572, ADAMTS18, TRPC4AP, VGLL2, SSBP3, NKX2-5, ARHGAP24, HSPB7, HDGFL1, CENPW, ST7, SPTBN1, BAG3, DSP, TBX3, MEF2D, CRIM1, CDC123, ERC2, NEO1, SENP2, CDH2

Column: media-2.xlsx-Supplementary_Table_22-CLOSEST_GENES
Genes (43): NKX2-5, ANKRD1, CDKN1A, FAAP20, SOX5, DPT, CASQ2, KCNH2, LSM3, HEY2, VGLL2, CWC27, NEDD4L, MYBPC3, MAP1LC3A, PRKCA, NDRG4, NFIA, HAND1, HSPB7, SCN10A, ARHGAP24, PAM, CAV1, LITAF, MYH7, PLCL1, RNF207, GJA1, NOS1AP, PLEC, KLHL38, CHPF, KIAA1755, CCDC141, TBX3, KCNQ1, PRDM6, DEFB136, CAMK2D, SLC35F1, AGAP5, SSBP3
